Source: Rummagene, which extracts columns of genes from supplementary tables. Genes are given as human symbols even where the study used another organism, and not in the table's order.

Genes (9): AFG3L2, ANK3, ARID1B, EPG5, NUBPL, PRPS1, TELO2, UBA5, ZMPSTE24
Column: NIHMS2116078-supplement-Supplementary_Material.pdf-0-Gene

Genes (13): AMER1, COG4, FAT4, FBXO11, FOXG1, GRIN2B, HTRA2, IQCB1, LARP7, MYO7A, OPHN1, RPS6KA3, XK
Column: NIHMS2116078-supplement-Supplementary_Material.pdf-1-SSR4

Genes (17): ADNP, AUTS2, CHRNA3, FA2H, GNAS, IKBKG, KIDINS220, MCCC2, MED12L, NR2F2, PKD1, POC5, SLC52A3, TBCK, WWOX, XK, ZC4H2
Column: NIHMS2116078-supplement-Supplementary_Material.pdf-2-AUTS2

Genes (14): ALG1, CACNA1A, CACNA1D, EFTUD2, FKRP, JAG1, KMT2D, NADK2, NLRP3, SELENON, STIM1, TEK, VPS13D, XK
Column: NIHMS2116078-supplement-Supplementary_Material.pdf-3-HGSNAT

Paper: PMC12803444
